Source: Rummagene, which extracts columns of genes from supplementary tables. Genes are given as human symbols even where the study used another organism, and not in the table's order.

Genes (758): HDAC9 LYN CBFA2T3 MDC1 CIC RELA ID4 CCNE1 DMC1 GSTM5 CDK6 WHR1 GRM3 TMEM127 H3-3A U2AF1 CDK2 PTPN11 CUX1 CADM2 LATS1 PHF6 MYBL1 MAPK3 NEIL2 ZNRF3 FAT3 MYC MST1R RSPO2 VTCN1 PRKAR1A HSPA2 HSP90AA1 BAP1 BCL11B MTAP PLK2 MDM2 KDM6B CHEK2 COL2A1 PMS2 H3C2 PRKN INPP4A CTLA4 FANCF GATA4 PAX3 DOCK8 PTCH1 NFKBIE ABRAXAS1 STAG1 FANCD2 H3C13 NF2 OR5L1 SDHD CRKL PIK3C2B HRAS KMT2C FGFR4 GREM1 NCKAP5 RBBP8 SETBP1 DCC POLB CBLB ERCC4 MYD88 HGF MEN1 ARAF CASP8 HLA-B H1-2 RUNX1 H3C8 EGFL7 RXRA TSC2 PRKCA SMARCE1 LMO3 UBE2T B2M TTYH1 XRCC2 FAAP20 MECOM EXO1 ABCB11 FGF14 KNSTRN ERBB2 PRSS1 DCUN1D1 LMO2 CD58 PRKCI SH2B3 CDH1 TCF7L1 MAF TAL1 MCL1 SOX2 RAB35 MAPK1 TFEB DAXX CD274 ETV6 PRF1 CCND3 FAN1 SHQ1 FANCM IGF2 SETD2 PNRC1 AXIN2 DMD BCL2L1 NEIL3 WRN CBFB CTNNB1 NOTCH3 EPHA2 CDKN1B MAP3K1 PPP4R2 CCNQ RASA1 RUNX1T1 REL RAD51B CDK8 MAP2K4 DNMT1 IL10 NRAS NSD3 MAML2 TCF3 AGO2 CBL BBC3 CREBBP SPTA1 MAP3K13 ARFRP1 XPC LMO1 KLHL6 DKC1 TOP1 MBD4 RAF1 ERCC3 PTK2 FAS MYCL PTPN1 DDB2 FRS2 RHOT1 NKX3-1 SOCS1 PAK1 H3C11 APC CTNNA1 RPA1 IRS1 AURKB H3C4 NCOA3 IDH1 ATR ELANE CHD5 BCL2 NIPBL TAP1 BUB1B CENPA NEGR1 PTPRK EPHA7 SUZ12 DNAJB1 FLCN EXT1 PRKCZ PBRM1 CXCR4 RNF8 EPHA5 YES1 XRCC4 TERT SIN3A STAT5B MAFB TP53 PTP4A1 PIK3CB SRC CUL3 CDK12 TSC1 GLI3 GNAQ FGF10 ARHGAP35 ATRX STAT4 NSD1 TSHZ3 TRAF2 ZFHX4 ACVR1 XRCC5 ASXL1 TRAF7 TOP2A MSH6 LZTR1 MYB BRD3 PIK3C3 PREX2 EPHA3 DUSP4 CHD4 ERG RAD52 RIF1 ID3 DDX3X DROSHA MST1 SMO FANCL FYN CHD2 E2F3 PIK3R1 GEN1 STAT6 FOXO1 CDKN1C TSHR SQSTM1 PRDM1 NRG1 TLX3 KEL STAG2 XPO1 TNFAIP3 RYBP KEAP1 PTPRD ARID1B USP28 RRAGC TMPRSS2 HOXB13 RHPN2 FUS KCNQ1 PGR PNKP PPP2R1A INPPL1 FLT4 ARHGEF12 CTCF JAK3 RAC2 MAPKAP1 PDCD1LG2 HFE PALB2 CD79A QKI FANCG IL7R PRPF8 NKX2-1 PTPRS RAD51C DCLRE1C MYOD1 DIS3 PAX7 CDK4 UIMC1 GABRA6 BARD1 BLM INPP4B KCNIP1 CDKN2C ROBO1 PIK3CA SYNE1 GATA6 MDM4 CD276 FGF4 BCL10 NECTIN4 AMER1 GPS2 TET1 PIM1 ALOX12B RHOA BRD4 NPRL2 CIITA TOPBP1 WWTR1 H3C6 EZH1 MLH1 SMARCB1 CDKN2B PML MAP2K1 NBN EGFR MYH9 IRF4 NTRK2 EME1 RB1 CEBPA BRCA2 TRIM28 HIF1A TRIM37 SMC1A CRTC1 SLC34A2 FGF19 IFNGR1 ZNF217 CSDE1 NFKBIZ H3C12 ASXL2 SPOP ADGRA2 SESN3 TRAF3 FH WAS TAF1 IGF1R SMC3 PMAIP1 SHH FAT1 TNFRSF14 ELF3 EPHB1 MYCN CDKN2A PRKCH IKBKE MSI2 SESN1 DNMT3A INSR H3-3B AR CDK1 TYK2 RASA2 MAGI2 NFE2L2 NOTCH4 RPS6KA4 JAZF1 PIK3CD MAP3K9 JAK2 PDPK1 FANCB PPM1D RHOH MET HLA-A PTPN14 PIK3R3 SNCAIP PTK2B FANCE NTHL1 CARM1 BABAM1 PPARG GATA2 FANCC BABAM2 ROS1 FAAP24 ZBTB20 XPA SDHA FGF3 FAH RAC1 STK11 GNA11 DGKH TDG NUP93 ARID1A VHL TET2 SDHAF2 POT1 RHBDF2 NUF2 ZMYM3 DYNC1I1 KDR CYLD HNF1A BRCA1 CHD1 POLE PLCG2 ENG AKT2 HELQ ESPL1 PRAME RAD51 SMAD3 SOS2 RET BCORL1 ZFHX3 STAT3 PTPRT SF3B1 FGFR2 IPMK FOXA1 TSHZ2 SPRED1 BCL6 SF1 TBX3 COL1A1 TFE3 FANCI XRCC3 RAD50 PLCB4 PDK1 MSH2 NOTCH1 PMS1 ITK PSMD13 AURKA NPRL3 DUSP6 DEPDC5 SPEN GNAS EIF4E TAP2 IRF2 SMARCA4 KLF4 RAD51D CCN6 EZH2 SPRY2 PDCD1 BRAF UPF1 H3C7 COL7A1 PDGFRA SOS1 GATA1 PRDM14 ERCC1 NTRK3 SMAD4 EPOR KMT2A ERF ERBB3 MALT1 NPM1 DDR2 CSF1R PRSS8 RANBP2 SS18 FKBP9 MTA1 CCND2 ERBB4 ESR2 DIS3L2 ETS1 NEIL1 ARID2 ERCC5 CDK9 COP1 ETV4 CD79B CRTC2 TADA1 PTCH2 CDC73 MAX XRCC1 SLC25A13 BCL2L11 MCM8 H3-5 FOXP1 RECQL4 INHA ZNF703 RACK1 FBXW7 ICOSLG VEGFA GAB2 FGFR1 EPCAM BCOR BRCC3 CDH4 EWSR1 ERRFI1 FLT3 SHOC2 GLI2 MRE11 RBM10 PHOX2B BRIP1 LIG4 IKZF2 RHEB ALK ACVR1B SMYD3 STK40 DNMT3B HABP2 MUS81 MPL KDM5A LATS2 SMAD2 PRPF40B SBDS ESR1 KRAS YAP1 JAK1 SMARCD1 PIK3C2G GATA3 RAD54B IGF1 DICER1 GRIN2A RINT1 AKT3 JUN PIK3CG H3-4 TLR4 FOXL2 EXT2 SDHB RARA SDHC RTEL1 PRKD1 PTPRB HMBS IRS2 TENT5C NFKBIA SUFU UROD MSH3 IKZF3 LIFR RRAS2 MTOR NCOA2 SOX17 PRKDC TCF7L2 MSI1 ABL2 IDH2 KDM6A CRLF2 NOTCH2 IKZF1 PRKAG2 APOBEC3G NF1 GPC3 INHBA FANCA PPP6C PAX5 RAD54L LRP1B KDM5C CCND1 PARP1 MAP3K5 GBA1 TEK SOX9 FGF23 MAP3K2 RNF43 TP53BP1 NSD2 KIT RRAS CYSLTR2 GLI1 MLH3 KMT5A MGA PIK3R2 MED12 BCL2L12 ERCC6 PDGFRB DOT1L KMT2D ELOC SH2D1A CLDN18 ANKRD11 EP300 SLIT2 RAD21 EED KMT2B FGFR3 SESN2 SRSF2 NTRK1 SLX4 PTEN EPAS1 POLQ RSPO3 POLD1 KLF2 ZRSR2 IGF2R SOX10 OGG1 FGF6 H3C3 ERCC2 AKT1 CDK5 ABL1 PAK5 ETV1 CNOT3 ETV5 FLT1 SMARCA2 RBL2 NT5C2 BTK SYK NR0B1 AXL CHEK1 WT1 EIF4A2 H2BC5 STAT5A TGFBR2 CALR NCOR1 EIF1AX PAK3 GSK3B MAP2K2 XRCC6 RPTOR SLITRK6 CDKN1A GALNT12 RPS6KB2 USP7 RIT1 MUTYH CARD11 POLH IL2RB FUBP1 DDB1 TP63 KLLN RICTOR EGLN1 BMPR1A ATM RECQL TGFBR1 BIRC3 HSD3B1 PAXIP1 KAT6B USP8 XIAP CSF3R MITF CDC42 HDAC4 SERPINA1 KAT6A H3C10 AXIN1 NAV3 FAAP100 EMSY EBF1 ZNF708 KIF1B ARID5B
Column: 41467_2022_34959_MOESM7_ESM.xlsx-original_model-Gene; 41467_2022_34959_MOESM7_ESM.xlsx-model_TMB-Gene; 41467_2022_34959_MOESM7_ESM.xlsx-model_site-Gene; 41467_2022_34959_MOESM7_ESM.xlsx-model_race-Gene
Caption: in Supplementary Data 3. Raw outputs of the models were provided in Supplementary Data **4**  Supplementary Data 4

Genes (646): IL10 DAXX STAT5A ALOX12B POLD1 HNF1A SMARCE1 BMPR1A GLI1 PIK3C3 LMO2 GEN1 NTRK1 GNAS POT1 KCNQ1 SMC1A TAP1 H3C7 MET NSD2 RXRA IGF1 XRCC1 PHOX2B FUBP1 CDC73 MUS81 STK40 PLK2 DOT1L EXT2 PRKN MUTYH TCF3 RHEB BRCC3 AXIN1 TRIM37 XPO1 SDHD CENPA RARA SYK RSPO3 MYBL1 POLE EXT1 GATA1 RNF8 MAP3K13 ERBB2 FGF3 KIT EIF4E ARID2 WT1 DROSHA MSH3 GPS2 TSC1 ARHGAP35 PAX5 ABCB11 BTK CDK6 SETD2 EPAS1 FOXP1 TAL1 CCND3 BABAM2 ETV6 CDK5 EWSR1 STAG2 PRAME BCL2L1 MSH6 FLT1 HMBS PIK3CB NECTIN4 FGFR2 IRS1 TMPRSS2 MAPK3 KLF2 FAAP20 ABRAXAS1 AR TCF7L2 COP1 BRCA1 KMT2A SLC34A2 KMT2B BRCA2 MDM4 B2M NRG1 MED12 RHOT1 CBL CEBPA ETV5 MLH1 IRS2 RAC1 UPF1 PBRM1 DCUN1D1 KDM6B ZFHX3 CBFB MTA1 AXIN2 PMS1 GNAQ OGG1 EME1 TLX3 FGF4 ABL1 RYBP ITK GSK3B NEIL3 FANCI CDKN2C ERCC5 U2AF1 SETBP1 PPP6C CSDE1 SMC3 FGFR4 XPC FANCB FOXA1 DDB1 TCF7L1 MAX HOXB13 IGF2 ASXL1 PREX2 CDKN1B EPHB1 GBA1 DMD NTRK3 DNMT3B AKT1 CTLA4 SDHB NFKBIZ CDKN2A DNAJB1 CRLF2 FANCM NTHL1 RHOH ICOSLG H3-4 CD79A PRKD1 DNMT3A ENG RAB35 SRSF2 SDHC DMC1 CRTC1 SOX2 INPP4A SH2B3 CASP8 MECOM XRCC6 KDM5C RELA VHL PIK3CG MALT1 SBDS PRF1 NPM1 RRAS ARID1B IKZF1 JAK1 FKBP9 GATA4 DIS3 RINT1 BARD1 MAP2K4 AURKB PMS2 NTRK2 PIK3R3 ERBB3 LATS1 KAT6B BCL6 WHR1 MLH3 H3C4 EPHA5 FANCA AMER1 POLH PIK3R2 ETV1 SESN1 XIAP CTNNB1 INHA CHEK1 CADM2 MPL BCOR CDH4 SPOP NSD1 CDK8 ERBB4 SLITRK6 RECQL4 JUN PGR MCM8 CCND2 H3-3A ANKRD11 TFE3 NPRL3 MST1R PDPK1 STAG1 RPTOR SMYD3 XRCC3 CXCR4 H3-3B PAK1 TOP1 PRPF40B UROD H3C2 PPP4R2 RAD52 SMARCB1 SDHA KDR PIK3CD MAP2K1 FAT1 H3-5 MST1 EPCAM GNA11 SRC SOX9 EIF1AX CBFA2T3 KNSTRN ARID1A ATRX FLT3 CD79B PTCH1 RAD51 CUL3 PLCG2 RHOA MCL1 HRAS BCORL1 NEIL2 AKT3 NRAS MYOD1 CRTC2 SOCS1 HLA-A TLR4 RAF1 CCNQ NUF2 ROS1 BRD3 PIK3C2G KIF1B MEN1 BLM AXL IRF4 ERCC2 MDC1 RAD51B PPP2R1A RHBDF2 BRIP1 PRDM14 LYN PTEN ALK H3C10 TNFAIP3 IKZF3 IDH1 GREM1 AGO2 RB1 CDK9 TNFRSF14 EGFR NR0B1 ERRFI1 NOTCH3 SESN3 RRAGC FAS NCOA3 MTOR UBE2T MSI2 RAD54L SH2D1A MYCN ZNF217 RIF1 NSD3 COL7A1 SERPINA1 RIT1 ERCC4 GATA6 NFE2L2 SMARCA4 RECQL CDH1 DIS3L2 INHBA MRE11 TBX3 FGFR1 DICER1 PDCD1LG2 FAAP100 CCNE1 KMT2C GLI3 IDH2 YAP1 CD276 RAC2 DKC1 RBL2 TMEM127 INPPL1 FH DUSP4 XRCC5 SMAD3 SHQ1 MYC TSHR GATA2 JAK3 NOTCH2 RBM10 HFE SF3B1 RAD54B CDKN1A HGF SMARCD1 PRKCZ NF2 SDHAF2 EZH1 BAP1 DNMT1 SQSTM1 QKI NCOR1 CREBBP FLCN CDC42 PTPN14 FOXO1 PALB2 AURKA EGLN1 CIITA MSH2 RHPN2 DEPDC5 PRPF8 KRAS PTPRT NKX3-1 CD58 PHF6 H3C6 STAT3 GALNT12 MDM2 PRKAR1A TGFBR2 MAFB USP8 FANCL MAP2K2 PIK3R1 TSC2 NUP93 KDM6A EED MAPKAP1 NEIL1 PIK3CA FAH ERG H1-2 JAK2 VEGFA RBBP8 FANCC SOX17 TDG BCL2L12 MAP3K1 POLB PSMD13 SS18 NFKBIE DOCK8 PDGFRA STK11 MYCL BRAF XRCC4 TERT RET SMAD2 PDCD1 FBXW7 RRAS2 H2BC5 PML REL IGF1R CARD11 PTK2B PARP1 ERCC6 FAN1 ZNF708 ARAF MSI1 CIC SPRED1 NKX2-1 CTNNA1 PNKP ATR H3C8 PTPRS SF1 TOPBP1 RTEL1 TP53BP1 E2F3 NBN CALR EGFL7 CCND1 CSF1R RICTOR FLT4 ERCC1 CBLB LIG4 SLX4 MYB KDM5A RUNX1T1 RASA1 CTCF PRSS1 H3C11 EZH2 EIF4A2 IKBKE IFNGR1 FANCD2 BABAM1 BCL2 CD274 ELF3 RUNX1 CYSLTR2 FGF19 PTP4A1 CDK4 KMT2D PIM1 CUX1 MAF HABP2 ARID5B SPEN PNRC1 FOXL2 ASXL2 CARM1 BCL10 MYD88 FYN WRN PPM1D KCNIP1 FANCF HELQ GPC3 ID3 SHOC2 NF1 BCL2L11 APC SLC25A13 CDK12 TRAF3 WAS EPHA3 LATS2 BUB1B FAAP24 DDB2 FGFR3 INPP4B ERCC3 BIRC3 FANCE FANCG EP300 TAP2 TP53 UIMC1 MAPK1 LMO1 RPS6KB2 PAXIP1 GATA3 MGA MBD4 CDKN2B ELANE RNF43 BRD4 KEAP1 RAD51C TRAF2 PRDM1 RAD21 PTPRD DDR2 KLF4 CYLD NOTCH1 SMAD4 PPARG EXO1 H3C3 TET1 CHEK2 CDK1 CSF3R CDKN1C NT5C2 TGFBR1 VTCN1 KMT5A ARHGEF12 ATM RSPO2 PIK3C2B SUFU SUZ12 SOS1 AKT2 ETV4 PTPN11 PRKCI PAK5 RPA1 INSR BBC3 NOTCH4 RAD50 ZNRF3 SESN2 IL7R EPHA7 KAT6A ACVR1 PTK2 TP63 SMO CRKL TENT5C ERF RPS6KA4 ZRSR2 BCL11B STAT5B TRAF7 PRKDC XRCC2 HLA-B GLI2 NFKBIA MITF TET2 POLQ STAT6 GRIN2A ESR1 PDGFRB YES1 RAD51D FUS H3C12 JAZF1 XPA DCLRE1C TEK LRP1B USP28 MTAP WWTR1 NEGR1
Column: 41467_2022_34959_MOESM7_ESM.xlsx-model_primary-Gene
Caption: in Supplementary Data 3. Raw outputs of the models were provided in Supplementary Data **4**  Supplementary Data 4

Genes (462): KLF4 IKBKE ALOX12B RB1 AXIN1 AR MSH3 VTCN1 MCL1 CCNQ DIS3 TRAF2 MAP2K4 APC SESN1 CDK4 TSHR RAD54L CYSLTR2 ERRFI1 CXCR4 ERCC4 PRDM1 CTNNB1 H3C8 CARM1 PIM1 ATRX MST1 MALT1 ETV1 CDKN2B GNAS RRAS RPTOR CBL DOT1L MDM4 RHEB PRKAR1A CBFB IDH2 PLK2 EP300 ARID2 XPO1 MUTYH H3-5 FGF3 PIK3R2 CDK6 MGA TAP1 FYN IL7R SESN2 NKX2-1 PRKN RAD50 RNF43 H3C7 PHOX2B SMYD3 RAF1 INPPL1 FGFR1 SOX9 DNMT3A CALR SPOP CEBPA YES1 COP1 SLX4 FUBP1 PPM1D BRCA1 BCL2L11 CYLD INSR TP53BP1 TBX3 SMARCB1 CDKN1B ERG DAXX RECQL NEGR1 NF1 AXIN2 STAT5A MITF NOTCH1 PRDM14 SDHC TCF3 NTRK3 RET KDR NOTCH2 INPP4B AGO2 PPARG KMT2A INPP4A CHEK1 RARA EED ABL1 TET2 NTRK2 MST1R ATM CRKL CDKN2A AURKA AKT1 RHOA CDK8 RXRA RAD51 MLH1 XRCC2 CD276 BIRC3 SMO EGFL7 GRIN2A IRF4 ETV6 PTPRD H3-4 LATS2 ARID1B SH2B3 CTLA4 PAK1 STK11 RRAS2 ALK PALB2 RASA1 CIC MYOD1 DCUN1D1 RIT1 SPRED1 ERBB2 IGF1R KNSTRN RRAGC KIT FLCN BCL2L1 ZRSR2 JUN SPEN CTCF MAP2K2 PGR MTOR GATA2 NTHL1 IKZF1 NSD3 ZFHX3 PPP4R2 STAT5B EIF4E PMS2 DNMT3B PMS1 WHR1 CUL3 MDC1 WWTR1 ARAF CCND3 PDCD1 CD79B FANCC CD274 BCL6 TMEM127 TP53 POLD1 KDM5C GATA1 GATA3 IDH1 ANKRD11 PTPRS U2AF1 LATS1 NFKBIA REL SYK ARID1A EPHB1 PDPK1 RECQL4 IRS2 FOXA1 MYCN BBC3 CD79A FOXL2 JAK1 KDM5A RYBP ICOSLG TSC2 AKT2 RAC2 XIAP POLE EGFR SMARCA4 MYD88 SOS1 CREBBP BCOR RBM10 DDR2 DROSHA CDKN1A CCNE1 EPHA7 ERF KMT2D H3C12 HNF1A SMARCD1 BRD4 SUZ12 SDHB INHA NRAS ID3 TEK SUFU ARID5B ACVR1 FGF19 PMAIP1 MAP3K13 PARP1 GNA11 PIK3R1 BTK KMT2B TSC1 MPL FGFR3 E2F3 NSD1 PAK5 CDH1 MSH2 NUP93 SDHAF2 IRS1 PPP2R1A PTPN11 EPAS1 VEGFA CENPA VHL BRAF SOCS1 MEN1 CASP8 DUSP4 ABRAXAS1 ROS1 SRSF2 RUNX1 BARD1 MAPK3 H3C4 EPHA3 FGF4 ERCC2 RICTOR AURKB CDKN2C CRLF2 YAP1 GLI1 SDHA DNMT1 SMAD4 SETD2 TERT MAP3K1 BMPR1A PIK3CB KMT2C NCOR1 H3C10 TMPRSS2 MYC FOXO1 STAG2 NBN CHEK2 ERBB3 TP63 H3-3A CSF1R RAD51B IGF1 NFE2L2 EPCAM TNFRSF14 FH WT1 PIK3CG AMER1 ERBB4 ATR ERCC5 PTCH1 H2BC5 HOXB13 MRE11 INHBA BRIP1 CARD11 MDM2 FGFR4 MSH6 PNRC1 PBRM1 MSI2 IFNGR1 H3C3 HRAS NOTCH4 HLA-A RAD51D PDGFRA B2M CCND2 CDC73 PAX5 NSD2 STAT3 BLM FOXP1 PIK3CD NKX3-1 NTRK1 H1-2 LYN TENT5C PPP6C FAT1 MAPKAP1 SOX17 KEAP1 PLCG2 NCOA3 SDHD TGFBR1 EZH1 MAP2K1 IL10 AXL SHQ1 IGF2 RTEL1 SOX2 EIF4A2 TGFBR2 JAK3 PIK3C2G NPM1 BAP1 MSI1 FLT3 LMO1 RAD51C BRCA2 BCL10 SESN3 H3-3B HGF SMAD3 PDCD1LG2 RPS6KB2 H3C6 RPS6KA4 PTPRT TRAF7 HLA-B MET SHOC2 FBXW7 JAK2 PTEN TAP2 UPF1 PIK3R3 CSDE1 CCND1 PDGFRB PREX2 SF3B1 RAB35 MAPK1 TNFAIP3 EIF1AX PIK3C3 FANCA PIK3CA ASXL2 GSK3B NUF2 CDK12 TOP1 SRC PRKD1 RAC1 DICER1 EZH2 EPHA5 PTP4A1 GREM1 TET1 MED12 NF2 AKT3 GPS2 MAX SMAD2 FGFR2 NOTCH3 TCF7L2 MYCL KMT5A RAD52 ESR1 ELF3 CDC42 BABAM1 DNAJB1 ASXL1 ERCC3 CSF3R SH2D1A H3C2 STK40 FLT4 BCL2 GNAQ KDM6A H3C11 FLT1 RAD21 PRKCI KRAS
Column: 41467_2022_34959_MOESM12_ESM.xlsx-mskmet_model1-Gene; 41467_2022_34959_MOESM12_ESM.xlsx-mskmet_model2-Gene
Caption: gene-cancer pairs that were significantly associated with AYA status (FDR < 0.05, Supplementary Data **9**)  Supplementary Data 9

Genes (40): NFKBIA CCND2 PIK3C2B PDGFRA NKX2-1 ERBB2 MDM2 RB1 EGFR CDKN2B SETD1A CCND1 RAD52 KLRG1 RPS6KB2 SMARCB1 CCNE1 CDK12 RTEL1 GATA3 RET MDM4 EPCAM BRIP1 MTAP ERRFI1 CDK4 CD79B MSH6 TGFBR2 PPM1D ERCC5 CDKN2A ATRX SPOP MSH2 PTEN KDM5A HOXB13 PRKAR1A
Column: 41467_2022_34959_MOESM9_ESM.xlsx-can_gene-Unnamed_0
Caption: changes. GI scores were significantly different between AYAs and OAs in nine of the 1**6**  Supplementary Data 6

Genes (60): PIK3C2G SETD2 IDH2 SMARCA4 NF1 GRIN2A NRAS SDHA MAP3K1 ERBB2 FBXW7 PBRM1 MSH2 PTPN11 FH FLT1 ROS1 KRAS H3-3A RUNX1 CARD11 KMT2C TET2 PIK3CA RB1 CBFB AKT3 STAG2 PTEN ALK STK11 PTPRT IDH1 TP53 CDH1 ERBB4 TBX3 KIT EGFR SMO CTNNB1 ATRX GATA3 RBM10 KMT2D PTCH1 VHL SOCS1 ARID2 CDKN2A WT1 KDM5A PIK3R1 B2M EP300 KEAP1 FOXA1 MEN1 NOTCH3 BRAF
Column: 41467_2022_34959_MOESM6_ESM.xlsx-backbone_model-Unnamed_0; 41467_2022_34959_MOESM6_ESM.xlsx-Compare_original_TCGA-Unnamed_0; 41467_2022_34959_MOESM6_ESM.xlsx-Compare_original_race_models-Unnamed_0
Caption: to more significant genes that showed a higher mutation rate in AYAs (n = **3**)  Supplementary Data 3

Genes (37): ERBB2 ERBB4 FOXA1 KDM5A SDHA IDH1 GATA3 PIK3R1 PTPRT TP53 NOTCH3 CDH1 KMT2D TBX3 NRAS PIK3C2G BRAF KIT PTEN FLT1 EGFR CBFB GRIN2A RUNX1 ALK STAG2 PTPN11 ARID2 H3-3A ATRX IDH2 PIK3CA MAP3K1 CARD11 NF1 KMT2C ROS1
Column: 41467_2022_34959_MOESM6_ESM.xlsx-Compare_original_TCGA-TCGA
Caption: to more significant genes that showed a higher mutation rate in AYAs (n = **3**)  Supplementary Data 3

Genes (87): CDH1 TBX3 VHL SLC34A2 FANCD2 PTEN CARD11 SMARCA4 ATRX FBXW7 NOTCH3 STK11 PIK3CA FH EP300 RICTOR QKI PBRM1 COP1 MSH2 GRIN2A MEN1 CDKN2A PNRC1 FANCM B2M ARID2 FOXA1 FGFR3 NF1 ROS1 SMO EGFR H3-3A BRCA1 ERBB4 TP53 ALK DKC1 AKT3 KEAP1 ERBB2 KMT2C MYD88 PIK3R2 SS18 CSDE1 GLI3 FLT1 NTRK2 RUNX1 NRAS BRAF CTNNB1 GATA3 TMPRSS2 TET2 WT1 RBM10 PDCD1 CCNE1 PTPN11 KMT2D BCL2 PIK3C2G ICOSLG KDM5A IDH2 MAP3K1 ERCC3 SETD2 SOCS1 RB1 PHOX2B CREBBP PTPRT NKX3-1 PTCH1 SDHA KIT IDH1 PIK3R1 STAG2 KRAS DICER1 HLA-B CBFB
Column: 41467_2022_34959_MOESM6_ESM.xlsx-Compare_original_TMB_models-Unnamed_0
Caption: to more significant genes that showed a higher mutation rate in AYAs (n = **3**)  Supplementary Data 3

Genes (63): GATA3 PTCH1 CBFB BRAF EP300 CDH1 EGFR KMT2D WT1 IDH1 B2M TBX3 PIK3R2 PTPN11 NOTCH3 PTEN ARID2 GRIN2A CDKN2A STAG2 RBM10 VHL TET2 TP53 KRAS CTNNB1 CARD11 PIK3CA SDHA RB1 SOCS1 ALK PIK3C2G KMT2C RUNX1 PIK3R1 NRAS SMARCA4 ERBB4 IDH2 KIT CCNE1 ATRX FH FBXW7 SMO KDM5A MSH2 AKT3 SETD2 STK11 KEAP1 PBRM1 FLT1 NF1 H3-3A ERBB2 MAP3K1 ROS1 MEN1 DKC1 PTPRT FOXA1
Column: 41467_2022_34959_MOESM6_ESM.xlsx-compre_original_site_models-Unnamed_0
Caption: to more significant genes that showed a higher mutation rate in AYAs (n = **3**)  Supplementary Data 3

Genes (63): RBM10 ATRX GRIN2A SETD2 PTCH1 KEAP1 KDM5A KMT2D MAP3K1 KRAS SDHA EP300 SMARCA4 SOCS1 PBRM1 PIK3R1 PALB2 GATA3 TBX3 KMT2C TET2 NRAS EGFR NOTCH3 IDH1 RUNX1 ALK PIK3C2G FBXW7 MSH2 STK11 AKT3 CDKN2A ERBB4 STAG2 PIK3CA ERBB2 PTEN RB1 SMO BRCA1 PTPN11 CBFB VHL MEN1 FH IDH2 B2M CDH1 WT1 H3-3A ROS1 NF2 TP53 FOXA1 KIT CARD11 ARID2 PTPRT FLT1 BRAF CTNNB1 NF1
Column: 41467_2022_34959_MOESM6_ESM.xlsx-Primary_samples_results-Unnamed_0
Caption: to more significant genes that showed a higher mutation rate in AYAs (n = **3**)  Supplementary Data 3

Genes (27): TP53BP1 CCDC6 TFE3 EGFR EML4 TACC3 TP53 NTRK3 FGFR3 ERG FGFR2 PRKACA NTRK1 DNAJB1 MYB FLI1 FAT1 NF2 NFIB BRAF STAT6 ETV6 RET EWSR1 ALK WT1 NAB2
Column: 41467_2022_34959_MOESM10_ESM.xlsx-Recurrent_fusion_genes-Gene
Caption: cohort. At FDR 0.05, we identified six differential fusion-cancer pairs (Fig. 3d, Supplementary Data **7**)  Supplementary Data 7

Paper: PMC9700745
